Source: Rummagene, which extracts columns of genes from supplementary tables. Genes are given as human symbols even where the study used another organism, and not in the table's order.

Genes (93): ABCA4, ABCB4, ABCC6, ADA2, APC, APOB, ATM, ATP7B, AVP, BEST1, BRCA1, BRCA2, C1S, CA4, CACNA1A, CBL, CFTR, CLN6, CLTCL1, COL4A3, CTRC, D2HGDH, DEAF1, DPYD, DYNC2H1, DYSF, F11, FANCC, FZD6, GAA, HMGCL, HNF4A, HPD, HSD3B2, IGF1, IL12RB2, ILDR1, INSR, KCNE3, KCNQ1, KMT2D, LAMA2, LDLR, LIPG, LPIN2, LRP5, MC2R, MPZ, MYBPC3, MYPN, NCSTN, NFATC1, NOTCH1, NOTCH3, NPC1, NPHP4, OCA2, PAH, PCSK9, PKD1, PKHD1, PRF1, PRICKLE1, PRSS1, PTPRC, RANBP2, RYR1, SCN1A, SCN5A, SCN9A, SCNN1G, SEC23B, SEMA7A, SIAE, SLC12A3, SLC45A2, SLC7A2, SLX4, SPG7, TBX1, TERT, TMPRSS6, TPH1, TPMT, TSC2, UNC13D, UPB1, USH2A, VWF, WDR36, ZEB1, ZNF469, ZNF644
Column: supp_gr.204255.116_Supplemental_Table_S5.xlsx-sheet1-Unnamed_4
Caption: Supplemental Material

Paper: PMC5131817
